Paper: PMC7992990
Gene lists read by software from the paper's tables and supplementary files (Rummagene). Names were converted to human gene symbols, whatever the organism studied; row order is not kept.

Column: 13287_2021_Article_2264.nxml--Gene
Caption: To analyze the target genes that NRF**2**  Genes related to energy metabolism and myocardial maturation that may bind NRF2 as obtained from the GTRD databaseIDH1IDH2CPT2NDUFA2NDUFA5NDUFA10NDUFB2SDHACOX5AATP5BATP5F1EDN1KCNT1KCNE4
Genes (7): ATP5F1B, COX6A1, CPT1A, KCNA7, KCNC3, KCND3, NDUFS4

Column: 13287_2021_Article_2264.nxml--ID; 13287_2021_Article_2264.nxml--Gene_symbol
Genes (14): ATP5F1B, ATP5PB, COX5A, CPT2, EDN1, IDH1, IDH2, KCNE4, KCNT1, NDUFA10, NDUFA2, NDUFA5, NDUFB2, SDHA
